Paper: PMC3999383
Source: Rummagene, which extracts columns of genes from supplementary tables. Genes are given as human symbols even where the study used another organism, and not in the table's order.

Column: nihms557443.nxml--Protein_name
Genes (8): SLC39A7, HSPA5, CATSPERD, CATSPER3, CATSPER4, CATSPER1, CATSPER2, SLC39A6
